Source: Rummagene, which extracts columns of genes from supplementary tables. Genes are given as human symbols even where the study used another organism, and not in the table's order.

Genes (7): CD19 CD22 CD33 ERBB2 TACSTD2 TNFRSF17 TNFRSF8
Column: main.nxml--Target_antigen
Caption: paradox, the ‘un-targetable’ setting of TNBC is flourishing with a plethora of targeted molecules. **Table 2**  Ongoing clinical trials with antibody-drug conjugates for the treatment of patients with triple-negative breast cancerTROP2HER2 ╣ROR1HER3FGFR2FRαCD166Gp-NMBLRRC15LIV-1TPBGMesothelinB7–H3 (CD276)HER2b

Genes (9): ALCAM ERBB2 ERBB3 FGFR2 LRRC15 ROR1 SLC39A6 TACSTD2 TPBG
Column: main.nxml--Target_Antigen

Paper: PMC9097802
